Paper: PMC10520364
Source: Rummagene, which extracts columns of genes from supplementary tables. Genes are given as human symbols even where the study used another organism, and not in the table's order.

Column: mmc2.xlsx-GOCC_Collagen_Trimer-SYMBOL
Caption: Supplementary Table 2
Genes (77): ADIPOQ, C1QA, C1QB, C1QC, C1QL1, C1QL2, C1QL3, C1QTNF1, C1QTNF2, C1QTNF3, C1QTNF5, C1QTNF6, C1QTNF7, C1QTNF9B, CCBE1, COL10A1, COL11A1, COL11A2, COL12A1, COL13A1, COL14A1, COL15A1, COL16A1, COL17A1, COL18A1, COL19A1, COL1A1, COL1A2, COL20A1, COL22A1, COL23A1, COL24A1, COL25A1, COL26A1, COL27A1, COL28A1, COL2A1, COL3A1, COL4A1, COL4A2, COL4A3, COL4A4, COL4A5, COL4A6, COL5A1, COL5A2, COL5A3, COL6A1, COL6A2, COL6A3, COL6A5, COL6A6, COL7A1, COL8A1, COL8A2, COL9A2, COL9A3, COLEC10, COLEC11, COLEC12, COLQ, CTHRC1, EDA, EMID1, EMILIN1, EMILIN2, FCN1, GLDN, LOX, LUM, MARCO, MBL2, MSR1, SCARA3, SFTPA1, SFTPD, WDR33

Column: mmc2.xlsx-GOBP_CollagenFibrilOrganizition-SYMBOL
Caption: Supplementary Table 2
Genes (60): ADAMTS12, ADAMTS14, ADAMTS2, ADAMTS3, ADAMTS7, AEBP1, ATP7A, BMP1, CHADL, COL11A1, COL11A2, COL12A1, COL13A1, COL14A1, COL1A1, COL1A2, COL2A1, COL3A1, COL5A1, COL5A2, COL5A3, COLGALT1, COLGALT2, COMP, CRTAP, CYP1B1, DDR2, DPT, EFEMP2, EMILIN1, EXT1, FKBP10, FMOD, FOXC1, FOXC2, GREM1, LOX, LOXL1, LOXL2, LOXL3, LOXL4, LUM, MMP11, NF1, OPTC, P3H4, P4HA1, PLOD3, PXDN, RB1, SCX, SERPINF2, SERPINH1, SFRP2, TGFB2, TGFBR1, TLL1, TLL2, TNXB, VIPAS39

Column: mmc2.xlsx-GOBP_Chemokine_Production-SYMBOL
Caption: Supplementary Table 2
Genes (92): ACKR1, ADAM17, ADCYAP1, ADIPOQ, ADORA2B, AGER, AIF1, AIRE, ALOX15B, APOD, APP, ARG2, C1QTNF3, C5, CARD9, CD74, CD84, CHIA, CLEC7A, CSF1R, CXCL6, DDX3X, DEFB124, EGR1, EIF2AK2, ELANE, EPHA2, ERBIN, F2RL1, FFAR2, FFAR3, FOXP1, GSTP1, HAVCR2, HIF1A, HMGB1, HMOX1, IFNG, IL10, IL17A, IL17F, IL17RA, IL18, IL1B, IL33, IL33R, IL4R, IL6, IL6R, IL7, KLF4, LBP, LGALS9, LILRB4, LPL, MAP2K5, MAVS, MBP, MCOLN2, MEFV, MIF, MUL1, MYD88, NOD2, NR1H4, OAS1, OAS3, PYCARD, RIPK2, SELENOK, SIGIRR, SIRPA, SNAI2, SOCS5, SYK, TICAM1, TIRAP, TLR2, TLR3, TLR4, TLR7, TLR9, TNF, TNFSF4, TREM1, TREM2, TRIM32, TRPV4, TSLP, TWIST1, WNT5A, ZFPM1

Column: mmc2.xlsx-GOMF_Chemokine_Activity-SYMBOL
Caption: Supplementary Table 2
Genes (36): C5, CCL1, CCL11, CCL17, CCL19, CCL2, CCL20, CCL21, CCL22, CCL23, CCL24, CCL25, CCL26, CCL27, CCL28, CCL3, CCL5, CCL7, CCL8, CKLF, CX3CL1, CXCL1, CXCL10, CXCL11, CXCL12, CXCL13, CXCL14, CXCL16, CXCL2, CXCL3, CXCL6, CXCL9, GPR15LG, PF4, PPBP, XCL1

Column: mmc2.xlsx-GOBP_Cell_Junction_Maintenance-SYMBOL
Caption: Supplementary Table 2
Genes (41): ADGRB3, ARF6, BSN, C1QL1, CAMSAP3, CBLN1, CBLN2, CBLN3, CBLN4, CD177, CHCHD10, CLDN1, CLDN3, CNTNAP1, CSF1R, CTBP2, DCTN1, DLG1, DLG4, ERC1, ERC2, F2R, F2RL1, FERMT2, INAVA, KIFC3, KIRREL1, MTSS1, MYADM, NLGN2, OPHN1, PARD6A, PCLO, PLEKHA7, PRTN3, RAB3A, SDF4, SHANK2, SYNGAP1, TJP1, WHRN
